Source: Rummagene, which extracts columns of genes from supplementary tables. Genes are given as human symbols even where the study used another organism, and not in the table's order.

Genes (2430): AADAC AAGAB AAK1 AARS2 ABCE1 ABCF1 ABCG2 ABHD10 ABHD2 ABHD3 ABHD6 ABLIM3 ABR ABRACL ABTB3 ACAT2 ACER3 ACOT7 ACP3 ACP7 ACTL6A ACTR3 ACYP1 ADAM19 ADAMTS1 ADAMTS15 ADAMTS18 ADAMTS4 ADAMTS6 ADAT1 ADAT2 ADCY10 ADGRE1 ADGRE2 ADGRE5 ADGRG1 ADGRL2 ADGRL4 ADH4 ADIRF ADISSP ADK ADRA1B ADRB1 ADRM1 ADSS2 ADTRP AFG2A AFM AGFG2 AGMO AGO2 AHCTF1 AHI1 AHSA1 AIDA AIFM1 AJAP1 AK5 AK6 AKAP19 AKAP8 AKR1B10 ALAS1 ALDH1A3 ALG10 ALG6 ALG8 ALKBH8 ALYREF AMBN AMD1 AMDHD1 AMMECR1 AMPD3 ANAPC1 ANAPC7 ANGPTL4 ANKH ANKRD22 ANKRD29 ANKRD34A ANKRD35 ANKS4B ANLN ANP32A ANP32E ANPEP ANTXR2 ANXA1 ANXA10 AP1B1 AP1S1 AP1S2 AP1S3 APCDD1L APEX2 APIP APLN APOBEC3B APOO AREG ARF3 ARHGAP11A ARHGAP11B ARHGAP18 ARHGAP19 ARHGAP22 ARHGAP24 ARHGAP29 ARHGDIA ARHGDIB ARHGEF39 ARL6IP1 ARMC6 ARPC1A ARPC2 ARPC5L ARPP19 ARRB1 ARRDC2 ARSI ASF1A ASF1B ASPH ASPM ATAD2 ATAD3A ATAD5 ATG3 ATG4A ATIC ATP13A2 ATP1B3 ATP2A2 ATP2B2 ATP2B4 ATP5F1C ATP5IF1 ATP5MC1 ATP5MC3 ATP5MK ATP5PB ATP5PD ATP6V0A4 ATP6V0C ATP6V1D ATPSCKMT ATR ATRIP AUNIP AUP1 AURKA AURKAIP1 AURKB B3GALT5 B3GNT2 B4GALNT1 B4GALT6 BAALC BAIAP2 BARD1 BARX2 BATF BATF2 BAZ1A BCAP29 BCAR3 BCCIP BCL10 BCL2A1 BCL2L1 BCL7B BCS1L BDKRB1 BDP1 BEAN1 BID BIRC2 BIRC5 BIVM BLM BLVRB BLZF1 BMAL1 BMAL2 BMP2 BMP6 BMPER BMS1 BOLA3 BOP1 BORA BRCA1 BRCA2 BRCC3 BRI3BP BRIP1 BRMS1 BTG3 BTN2A1 BTN3A2 BUB1 BUB1B BUB3 BYSL BZW1 BZW2 C10orf90 C12orf56 C18orf54 C1GALT1 C1GALT1C1 C1QBP C1orf21 C1orf54 C20orf203 C21orf58 C2CD2L C3AR1 C4orf46 C5orf24 C5orf34 C6orf136 C9orf40 CA2 CACNA2D3 CACYBP CAD CADPS CALB2 CALM1 CALM3 CAMK1 CAMK2A CAMK2N1 CAMKK1 CAP1 CAPG CAPN1 CAPN15 CAPN2 CAPN5 CAPRIN1 CAPRIN2 CAPZA1 CARD10 CARD19 CARD6 CARM1 CASP2 CAST CATSPERT CAV1 CAV2 CAVIN2 CAVIN3 CBR1 CBX5 CBX6 CCDC102B CCDC110 CCDC137 CCDC138 CCDC141 CCDC15 CCDC150 CCDC167 CCDC18 CCDC181 CCDC198 CCDC34 CCDC43 CCDC47 CCDC82 CCDC86 CCDC88A CCL7 CCM2 CCNA2 CCNB1 CCNB2 CCND1 CCND3 CCNE2 CCNF CCNI2 CCP110 CCRL2 CCT2 CCT3 CCT4 CCT5 CCT6A CCT7 CCT8 CD1E CD22 CD274 CD44 CD47 CD68 CD9 CDC123 CDC20 CDC20B CDC25A CDC25B CDC25C CDC26 CDC27 CDC37 CDC42EP4 CDC45 CDC6 CDC7 CDCA2 CDCA3 CDCA4 CDCA5 CDCA7 CDCA8 CDCP1 CDK1 CDK17 CDK2 CDK5RAP1 CDK8 CDKN2D CDKN3 CDT1 CDYL2 CEBPZ CEBPZOS CECR2 CENPA CENPB CENPE CENPF CENPH CENPI CENPK CENPL CENPM CENPN CENPO CENPP CENPQ CENPT CENPU CENPW CEP128 CEP135 CEP15 CEP152 CEP170 CEP55 CEP57L1 CEP72 CEP78 CEP85 CEP89 CEP97 CERK CFAP206 CFAP20DC CFAP298 CFAP45 CFAP54 CFAP61 CHAC2 CHAF1A CHAF1B CHAMP1 CHCHD3 CHD7 CHEK1 CHML CHORDC1 CHRNA5 CHST11 CHST2 CHTF18 CIAO2A CIITA CIMIP2A CINP CIP2A CISD1 CISD3 CIT CITED4 CKAP2 CKAP2L CKS1B CKS2 CLCA1 CLCF1 CLDN12 CLDN4 CLEC7A CLGN CLIC1 CLIC5 CLMP CLN6 CLPB CLPP CLSPN CLSTN2 CLTC CLU CLUH CMAS CMC2 CMSS1 CMTM7 CNBP CNGA1 CNGB1 CNIH1 CNIH3 CNOT9 CNTNAP3 CNTROB COA1 COA4 COA6 COL13A1 COL17A1 COL22A1 COL28A1 COL4A6 COLGALT2 COMMD8 COPRS COPS3 COPS6 COQ3 CORO1A CORO2B COTL1 COX11 COX17 COX20 CPAP CPEB1 CPEB2 CPM CPNE7 CPNE8 CPOX CPSF3 CPT1A CREB3 CREG2 CREM CRLF2 CRLF3 CRYZ CS CSE1L CSGALNACT2 CSK CSMD1 CSMD2 CST2 CSTB CSTF2 CSTF3 CTPS1 CTSL CUBN CUL2 CWC27 CXCL1 CXCL2 CXCL3 CXCL5 CXCL6 CXCL8 CXXC4 CYB5B CYB5D1 CYC1 CYCS CYRIB CYSTM1 DAGLA DAP3 DARS2 DAZAP1 DBF4 DBF4B DBI DBNDD1 DCAF13 DCAF4L1 DCBLD1 DCBLD2 DCDC2 DCK DCLRE1B DCPH1 DCPS DCSTAMP DCTPP1 DCUN1D5 DDHD1 DDIAS DDRGK1 DDX10 DDX11 DDX20 DDX21 DDX23 DDX27 DDX31 DDX39A DDX4 DDX46 DDX55 DDX56 DEK DENND2A DENR DEPDC1 DEPDC1B DESI1 DGKG DGKH DGKK DHFR DHODH DHPS DHRS13 DHRS9 DHX15 DHX29 DHX34 DHX37 DHX38 DHX9 DIAPH1 DIMT1 DIRAS3 DKC1 DKK2 DLAT DLD DLG1 DLGAP5 DLX1 DMC1 DNA2 DNAH11 DNAI3 DNAJA1 DNAJB11 DNAJC17 DNAJC2 DNAJC3 DNAJC8 DNAJC9 DNLZ DNM1L DNMBP DNMT1 DNTTIP2 DOCK4 DOCK5 DOLPP1 DONSON DOT1L DPAGT1 DPCD DPF1 DPF3 DPM2 DPP9 DPY30 DRAP1 DRG1 DRP2 DSC3 DSCAM DSCC1 DSN1 DTD1 DTL DTYMK DUS2 DUSP18 DUSP4 DUSP5 DUSP6 DVL1 DYNC1H1 DYNC1LI1 DYNC2I2 DYNLL1 DYNLT5 E2F1 E2F2 E2F7 E2F8 EBF2 EBF3 EBNA1BP2 EBP ECD ECI2 ECSCR ECT2 EDEM3 EDNRA EEF1E1 EEF2KMT EEIG2 EFCAB5 EFHD2 EFR3B EFTUD2 EGFLAM EGFR EHBP1L1 EHD3 EIF1AD EIF1AX EIF1AY EIF2B2 EIF2B3 EIF2B4 EIF2B5 EIF2S1 EIF3B EIF3D EIF3I EIF3J EIF3M EIF4E EIF4G1 EIF4G2 EIF5A EIF5B EIF6 ELAC2 ELAVL1 ELK3 ELMOD1 ELOA ELOC ELOF1 ELOVL1 ELOVL6 ELOVL7 ELP1 ELP4 ELP5 EMB EMC6 EME1 EME2 EML1 EMP1 EMP3 ENOPH1 ENPP1 ENTPD6 ENTR1 EPB41L3 EPB41L4B EPGN EPHB1 EPN2 EPS15L1 ERC1 ERCC1 ERCC6L EREG ERG ERGIC2 ERH ERI1 ERI2 ERLIN1 ESCO2 ESF1 ESM1 ESPL1 ETF1 ETFA ETV1 ETV4 ETV5 EVA1C EVI2B EWSR1 EXD1 EXO1 EXOSC10 EXOSC2 EXOSC3 EXOSC4 EXOSC8 EZH2 F11 F13B F2RL1 F2RL2 FABP5 FABP7 FAM111B FAM167A FAM177A1 FAM180A FAM216A FAM222A FAM222B FAM241A FAM89B FANCA FANCB FANCC FANCD2 FANCG FANCI FANCM FAR2 FARSA FARSB FASTKD1 FASTKD2 FBL FBXO33 FBXO43 FBXO45 FBXO5 FCRLB FEM1B FEN1 FER1L6 FERMT1 FEZF1 FGF1 FGF16 FGF5 FHOD1 FHOD3 FIGNL1 FIP1L1 FIRRM FJX1 FKBP1A FKBP3 FKBP4 FKBP5 FLII FLOT2 FMN1 FMNL2 FMNL3 FNDC4 FNDC7 FOSL1 FOXC2 FOXG1 FOXM1 FRMD3 FRMD5 FRRS1 FRYL FTSJ1 FTSJ3 FUBP1 FURIN FUS FUT8 FXN FXYD5 FZD8 G3BP1 GAB3 GABRB1 GADD45GIP1 GALE GALNT12 GALNT3 GALNT6 GALNT9 GAP43 GAR1 GAS2L3 GATAD2A GBP3 GCKR GCLM GCM1 GCNT2 GCSH GDF11 GDF9 GDI1 GDI2 GEM GEMIN4 GEMIN6 GEN1 GFM1 GFOD1 GFRA2 GINS1 GINS2 GINS3 GINS4 GJA5 GJB2 GK GLA GLCE GLDC GLE1 GLMN GLRX GLRX2 GLRX3 GLTP GLUD1 GMFB GMNN GMPPB GMPS GNAI3 GNG11 GNG2 GNG5 GNL2 GNL3 GNL3L GNPNAT1 GOLGA6B GOLGA6C GOLIM4 GON7 GOT2 GPATCH11 GPATCH4 GPD1L GPD2 GPER1 GPN1 GPN3 GPR3 GPR37 GPR39 GPR68 GPRIN1 GPSM2 GRAMD1B GRB14 GRIA1 GRIA4 GRID2IP GRM5 GRPEL1 GRWD1 GSDMC GSKIP GSPT1 GSTCD GSTO1 GTF2A2 GTF2E2 GTF2F1 GTF2F2 GTF3A GTF3C2 GTF3C6 GTPBP4 GTSE1 GUCY2F GULP1 GXYLT1 GYG1 H2AX H2AZ1 HARS1 HAS1 HAS2 HASPIN HAT1 HAUS1 HAUS2 HAUS3 HAUS5 HAUS6 HAUS8 HBEGF HDAC8 HDGFL3 HEATR3 HECTD3 HELLS HERC3 HERC4 HGF HGH1 HHIP HIBCH HIGD1A HIPK2 HIVEP3 HJURP HLA-DRA HM13 HMBS HMCN2 HMGA1 HMGA2 HMGB1 HMGB3 HMGN3 HMMR HMOX2 HNRNPA2B1 HNRNPA3 HNRNPAB HNRNPC HNRNPD HNRNPH1 HNRNPH3 HNRNPM HNRNPR HOMER3 HOXB2 HOXB5 HPCAL1 HPF1 HPRT1 HPSE2 HRAS HROB HS3ST1 HS3ST3A1 HSBP1 HSD17B10 HSP90AA1 HSP90AB1 HSPA14 HSPA4 HSPA5 HSPA8 HSPD1 HSPE1 HSPH1 HTATSF1 HTR7 HYLS1 ICAM2 ICAM3 IDH3A IDO1 IER2 IFI44 IFI44L IFNE IFRD2 IFT25 IFT46 IFT57 IFT88 IGF2BP3 IGFBP1 IKBKB IKBKE IL11 IL13RA2 IL1B IL1RAPL1 IL31RA IL33 IL33R IL4R ILF2 ILF3 IMMT IMP3 IMP4 IMPA1 INCENP ING2 INIP INO80 INO80E INPP1 INSC INSYN2B INTS8 IPO4 IQCJ IQGAP3 IRAK1 IRAK2 IRF3 IRS1 ISOC1 ITGA10 ITGA2 ITGA3 ITGA5 ITGA6 ITGB1BP1 ITGB3 ITGB3BP ITPR3 ITPRIP ITPRIPL2 JADE2 JAKMIP2 JCAD JPT1 KARS1 KAT2B KATNAL1 KATNBL1 KBTBD8 KCNC4 KCNF1 KCNJ11 KCNJ15 KCNK3 KCNMA1 KCNN4 KCNQ5 KCTD5 KCTD9 KDM1B KHDRBS3 KHSRP KIAA0319 KIAA0586 KIAA1549L KIF11 KIF13B KIF14 KIF15 KIF18A KIF18B KIF20A KIF20B KIF22 KIF23 KIF24 KIF2C KIF4A KIF5B KIFC1 KLC2 KLF6 KLHL4 KMO KNL1 KNOP1 KNSTRN KNTC1 KPNA2 KPNA4 KPNB1 KRI1 KRR1 KRT15 KRT19 KRT32 KRT81 KRTAP1-1 KRTAP2-3 KRTAP4-7 KRTAP4-8 KRTAP4-9 KSR2 KTN1 KY KYAT1 LAMA3 LAMC2 LAP3 LARS2 LDHA LDHB LEO1 LETM1 LIF LIFR LIG1 LIMD1 LIMK1 LIN54 LIN7C LIN9 LIX1L LLPH LMNA LMNB1 LMNB2 LMNTD1 LMO2 LPAR1 LPCAT1 LPCAT4 LPXN LRIG1 LRP2 LRP8 LRR1 LRRC17 LRRC40 LRRC59 LRRC8B LRRC8C LRRCC1 LRRIQ1 LRTM3 LRWD1 LSG1 LSM10 LSM2 LSM3 LSM4 LSM5 LTV1 LYAR LYPD1 LYPLA2 LYRM2 LYRM7 MAB21L2 MACIR MACROH2A1 MAD2L1 MAFF MAGI3 MAGOHB MAK16 MALL MALSU1 MAMLD1 MANF MAP1S MAP3K13 MAP3K9 MAP4K4 MAPK13 MAPK1IP1L MAPKAP1 MAPKAPK3 MAPRE1 MARK2 MARK3 MAST4 MASTL MAT2A MATCAP1 MAVS MBNL3 MBOAT1 MCF2 MCFD2 MCM10 MCM2 MCM3 MCM3AP MCM4 MCM5 MCM6 MCM7 MCM8 MCTS1 MCUB MCUR1 MDC1 MDH2 MDN1 ME2 MEA1 MED27 MEF2C MELK MEMO1 METTL1 METTL3 METTL5 METTL9 MFHAS1 MFSD1 MFSD2A MGAT2 MGAT5 MGLL MGME1 MICU2 MID1IP1 MILR1 MIOS MIP MIS18A MIX23 MKI67 MKKS MLF2 MLKL MLLT11 MLPH MLX MMP1 MMP14 MMP16 MMRN2 MMS22L MNAT1 MND1 MOB3A MOCS2 MPC2 MPDU1 MPHOSPH10 MPHOSPH6 MPHOSPH9 MPIG6B MPP1 MPP4 MPV17L2 MRAP2 MRGBP MRM2 MRPL1 MRPL12 MRPL13 MRPL14 MRPL15 MRPL17 MRPL18 MRPL20 MRPL22 MRPL24 MRPL27 MRPL3 MRPL30 MRPL32 MRPL35 MRPL36 MRPL37 MRPL39 MRPL42 MRPL46 MRPL47 MRPL50 MRPL51 MRPL52 MRPL57 MRPL58 MRPS10 MRPS11 MRPS15 MRPS18B MRPS18C MRPS22 MRPS23 MRPS25 MRPS28 MRPS34 MRPS6 MRPS7 MRPS9 MRTO4 MSANTD3 MSH2 MSMP MSN MT1E MT2A MTAP MTBP MTCH2 MTDH MTFR1 MTFR2 MTHFD1 MTHFD2L MTRES1 MTREX MTRF1L MUC13 MUC5AC MVP MYB MYBBP1A MYBL2 MYEOV MYG1 MYH15 MYO10 MYO19 MYO5A MYO5C MYO9B MYPN MZT1 NAA10 NAA15 NAA20 NAA25 NAA50 NABP2 NACC1 NAP1L4 NAP1L5 NAPEPLD NAPG NASP NAT10 NAV3 NBEAL2 NBPF10 NBPF14 NBPF20 NCALD NCAM1 NCAPD3 NCAPG NCAPG2 NCAPH NCAPH2 NCBP1 NCEH1 NCLN NDC1 NDC80 NDP NDUFA12 NDUFAB1 NDUFAF1 NDUFAF2 NDUFAF5 NDUFB10 NDUFB3 NDUFB9 NDUFS1 NDUFS6 NDUFS8 NDUFV2 NEBL NECAP1 NECTIN1 NEFM NEIL3 NEK2 NEK4 NELFE NEMP1 NES NET1 NETO2 NFU1 NGEF NGFR NGLY1 NHP2 NHSL1 NIBAN2 NIF3L1 NIP7 NIPA2 NKIRAS1 NLRP3 NME1 NMNAT2 NOC2L NOC3L NOL10 NOL11 NOL6 NOL7 NOL9 NOP10 NOP14 NOP16 NOP2 NOP56 NOP58 NOP9 NOS1 NOTCH3 NOVA1 NPM1 NPM3 NPPC NPTX1 NR2F1 NR4A2 NR5A2 NRG2 NRGN NRIP1 NRIP3 NRM NRP1 NRROS NSD2 NSFL1C NSMCE4A NSUN2 NT5E NTAN1 NTM NTN4 NTNG1 NTSR1 NUCLEOLIN NUDC NUDCD1 NUDT15 NUDT6 NUF2 NUMB NUP107 NUP155 NUP188 NUP205 NUP210L NUP35 NUP43 NUP50 NUP58 NUP62 NUP85 NUP88 NUP93 NUP98 NUS1 NUSAP1 NXT1 OAS1 OAS2 OAS3 OASL OBI1 OCIAD2 ODC1 ODF2L OGDH OGFOD1 OIP5 OLA1 ORAI1 ORC1 ORC2 ORC5 ORC6 OSBP2 OSBPL6 OSGEPL1 OSGIN2 OSTF1 OTOGL OTUD6B PA2G4 PABIR2 PAG1 PAICS PAK1 PAK1IP1 PAK3 PAK4 PANK4 PAPOLA PAQR4 PAQR5 PAQR9 PARP1 PARP15 PARP2 PARP4 PARP8 PARPBP PASK PAX6 PBDC1 PBK PBX3 PCBD2 PCDH12 PCDH19 PCDH9 PCDHGC5 PCLAF PCMT1 PCNA PCOLCE2 PCSK1 PCSK7 PCYT1A PDAP1 PDCD10 PDCD11 PDCD1LG2 PDCD5 PDCL3 PDE12 PDE3A PDE4B PDE7B PDE8A PDIA4 PDIK1L PDSS1 PDSS2 PDXP PDZD11 PDZRN3 PECAM1 PENK PERP PES1 PET117 PFAS PFDN1 PFDN2 PFDN6 PFKP PFN1 PGAM5 PGBD1 PGM2 PGP PHB1 PHC2 PHEX PHF5A PHLDA1 PHLDA2 PHLPP2 PHTF1 PI4K2B PIAS3 PIGF PIGM PIGU PIGW PIK3R3 PIK3R6 PIM2 PIMREG PIN1 PINX1 PITHD1 PITPNB PITPNC1 PITRM1 PITX1 PIWIL2 PIWIL3 PKIA PKM PKMYT1 PKP1 PLA2G4A PLAA PLAT PLAU PLAUR PLCB3 PLCD4 PLCH2 PLCXD1 PLD6 PLEK2 PLEKHB2 PLEKHG4B PLGRKT PLK1 PLK4 PLP2 PLPBP PLPP4 PLXNA2 PLXNA4 PMAIP1 PNMA8A PNO1 PNP PNPO POC1A POC1B PODXL POGLUT2 POLA1 POLA2 POLD1 POLD2 POLE POLE2 POLE3 POLQ POLR1A POLR2D POLR2F POLR2K POLR3A POLR3F POLR3G POLR3K POMGNT1 POMP POP1 POP5 POP7 PORCN POU2F2 PPA1 PPARG PPARGC1B PPAT PPFIBP1 PPIA PPIH PPIL1 PPM1F PPM1G PPP1CA PPP1CC PPP1R10 PPP1R11 PPP1R14B PPP1R14C PPP1R7 PPP2CA PPP2R2A PPP3CA PPP5C PPP6R1 PPTC7 PQBP1 PRADC1 PRC1 PRDM10 PRDM8 PRDX1 PRELID1 PREX1 PRG4 PRIM1 PRKACA PRKAR2A PRKCA PRLR PRMT1 PRMT3 PRMT5 PRNP PROCR PRORP PRPF4 PRPSAP2 PRR11 PRRG4 PRRX1 PRSS3 PRXL2B PSMA1 PSMA2 PSMA3 PSMA4 PSMA6 PSMA7 PSMB1 PSMB2 PSMB3 PSMB6 PSMB7 PSMC1 PSMC2 PSMC3 PSMC3IP PSMC4 PSMC5 PSMC6 PSMD1 PSMD11 PSMD12 PSMD13 PSMD14 PSMD2 PSMD3 PSMD6 PSMD8 PSME2 PSME3 PSME4 PSMG1 PSMG3 PSPC1 PSRC1 PSTPIP2 PTBP1 PTDSS1 PTGER2 PTGES3 PTHLH PTK2 PTP4A1 PTPN12 PTPN22 PTPRC PTPRR PTRH2 PTS PTTG1 PUF60 PUM3 PUS7 PUS7L PWP1 PXN PYGB PYROXD1 QDPR QSER1 QTRT2 R3HDM1 RAB10 RAB11A RAB1B RAB27B RAB35 RAB3A RAB3B RAB8A RABIF RABL6 RAC2 RACGAP1 RAD18 RAD51 RAD51AP1 RAD54B RAD54L RALB RAMAC RAN RANBP1 RANBP6 RANGAP1 RAP1GDS1 RAP2B RAPGEF3 RARG RARS1 RASA1 RASA2 RASSF8 RB1 RBBP7 RBBP8 RBBP9 RBL1 RBM14 RBM22 RBM25 RBM34 RBM8A RBMX RBPJ RDH11 RECQL RECQL4 RELT REP15 REPS1 RFC2 RFC3 RFC4 RFC5 RFK RFT1 RFWD3 RFX4 RFX8 RGS17 RGS3 RGS4 RHOC RIBC2 RIGI RIN1 RINT1 RIOK1 RIPK2 RIPK4 RMI2 RNASEH2A RND1 RNF138 RNF152 RNF167 RNF168 RNF17 RNF182 RNF40 RNGTT ROBO4 RPA1 RPA2 RPA3 RPAP3 RPF1 RPF2 RPL17 RPL22L1 RPL35 RPL36AL RPL39L RPP40 RPRD1A RPRML RPS10 RPS24 RPS6KA4 RRM1 RRM2 RRP1 RRP12 RRP15 RRP36 RRP7A RRS1 RSL1D1 RSPO2 RSPO4 RTCA RTL9 RTRAF RTTN RUMY1 RUMY2 RUMY4 RUVBL1 RUVBL2 RYR2 RYR3 S100A16 S100A2 S100A6 S1PR3 SAAL1 SACK1D SACM1L SACS SAE1 SAFB SAFB2 SAMD9 SAMD9L SAMM50 SANBR SAP130 SAPCD2 SART1 SASS6 SCAMP3 SCARA3 SCFD2 SCGB3A2 SCHIP1 SCLT1 SCML1 SDC1 SDCBP SDCCAG8 SDF2L1 SDHAF3 SDHB SEC11C SEC23B SEC61G SEH1L SELENOI SELENOK SELENOT SEMA3A SEMA7A SEPTIN9 SERBP1 SERPINB2 SERPINB6 SERPINB8 SERPIND1 SERTAD2 SF3B3 SF3B4 SFPQ SFR1 SFRP1 SFXN1 SFXN3 SFXN5 SGO1 SGO2 SH2B3 SH3BGRL3 SH3KBP1 SH3RF2 SH3TC2 SHB SHCBP1 SHISA2 SHMT1 SI SIGMAR1 SIPA1 SIPA1L2 SIPA1L3 SIRT7 SKA1 SKA2 SKA3 SLAMF9 SLC12A6 SLC13A1 SLC13A4 SLC14A1 SLC16A4 SLC19A1 SLC1A1 SLC20A1 SLC24A4 SLC25A10 SLC25A11 SLC25A13 SLC25A22 SLC25A30 SLC25A44 SLC25A5 SLC26A4 SLC26A7 SLC27A4 SLC29A1 SLC2A13 SLC35A4 SLC35B4 SLC35E4 SLC35F4 SLC35G2 SLC38A5 SLC39A8 SLC4A4 SLC4A8 SLC52A2 SLC5A3 SLC6A15 SLC6A17 SLC9A7 SLCO1C1 SLCO4A1 SLFN11 SLIRP SLIT1 SLIT2 SLK SLTM SLX4 SLX9 SMAGP SMAP2 SMARCA4 SMARCD1 SMC1A SMC2 SMC4 SMG7 SMG9 SMIM12 SMIM15 SMIM29 SMIM3 SMIM30 SMOX SMS SMTN SMURF2 SNAP91 SNAPC2 SNAPC3 SNCA SNCB SNPH SNRNP27 SNRNP35 SNRPA1 SNRPB SNRPC SNRPD1 SNRPD3 SNRPE SNRPF SNRPG SNX3 SOAT1 SOCS4 SORD SORL1 SOX11 SOX9 SPAG5 SPATA31H1 SPATS2 SPATS2L SPC24 SPC25 SPDL1 SPESP1 SPHK1 SPIN4 SPRED1 SPRED2 SPRED3 SPRY1 SPRY2 SPRY4 SPRYD4 SPRYD7 SPTB SPTBN1 SPTLC3 SQOR SRFBP1 SRGAP1 SRM SRP72 SRP9 SRPK1 SRPX SRRM1 SRRT SRSF1 SRSF2 SRSF7 SRXN1 SSB SSBP1 SSH2 SSR3 SSRP1 SSX2IP ST3GAL5 ST6GALNAC4 ST8SIA5 STAMBPL1 STARD13 STARD3NL STARD8 STC1 STEAP1 STEAP1B STEAP3 STIL STIM2 STIP1 STK17A STK39 STMN1 STN1 STRA6 STRAP STRIP2 STX1A STX4 STXBP3 SUB1 SUCO SUGT1 SULT1B1 SUOX SUPT16H SURF2 SURF6 SUSD4 SUV39H1 SUV39H2 SV2C SVIL SVIP SYAP1 SYCP3 SYNCRIP SYNE3 SYNJ2BP SYT1 SYT7 SYTL3 SYTL5 TACC2 TACC3 TAF13 TAF1B TAF9 TAF9B TAGLN2 TAP1 TAP2 TARDBP TATDN1 TBC1D1 TBC1D19 TBC1D8 TBC1D9 TBCA TBCE TBX2 TBX21 TBX3 TBXAS1 TCERG1 TCF19 TCF7 TCHP TCOF1 TCP1 TDP1 TEDC1 TEDC2 TELO2 TEX10 TEX30 TFB1M TFCP2L1 TFPI TFPI2 TGFA TGFBR2 TGS1 THAP10 THBD THOC3 THOP1 THSD4 TIAM1 TICRR TIMCC TIMELESS TIMM10 TIMM17A TIMM21 TIMM22 TIMM23 TIMM50 TIMM8A TIMM8B TIPARP TIPE3 TIPIN TJP2 TK1 TLR6 TM2D2 TM4SF1 TMA16 TMA7 TMCC3 TMEM100 TMEM106A TMEM106C TMEM126A TMEM131 TMEM132B TMEM156 TMEM158 TMEM164 TMEM171 TMEM225 TMEM233 TMEM33 TMEM38B TMEM44 TMEM51 TMEM62 TMEM63B TMEM69 TMOD3 TMPO TMT1B TMX1 TMX2 TNFAIP3 TNFRSF10A TNFRSF10D TNFRSF11A TNFRSF12A TNFRSF1B TNFRSF21 TNFRSF9 TNIK TNPO1 TNPO3 TOE1 TOMM34 TOMM40 TOMM40L TOMM5 TOMM6 TONSL TOP1 TOP2A TOP6BL TOPBP1 TOR1A TOR1AIP2 TOR1B TOR4A TOX2 TPBG TPK1 TPM3 TPMT TPRKB TPX2 TRA2B TRAIP TRAP1 TRAPPC4 TRERF1 TRHDE TRIM28 TRIM34 TRIM6 TRIM9 TRIOBP TRIP13 TRIR TRMT10C TRMT112 TRMT2B TRMT6 TROAP TRPM8 TRPV2 TSEN2 TSGA10IP TSLIG1 TSLIG3A TSLP TSPAN13 TSPAN14 TSPAN5 TSR1 TTC1 TTK TTL TTLL12 TTLL4 TTN TUBA1B TUBA1C TUBA4A TUBB TUBB3 TUBB4B TUBB6 TUBG1 TUBGCP2 TUBGCP5 TUFM TWF1 TWIST2 TXN TXNDC17 TXNDC9 TXNL1 TYMS TYRO3 TYW3 U2AF2 UBA6 UBAP2 UBASH3B UBE2C UBE2E3 UBE2K UBE2L3 UBE2M UBE2N UBE2S UBE2T UBE2V2 UBQLN1 UBR7 UBXN8 UCHL3 UCHL5 UCN2 UFD1 UGDH UHMK1 UHRF1 UHRF2 ULBP2 ULBP3 UMPS UPF2 UPK1A UQCRFS1 USP10 USP12 USP13 USP14 USP15 USP18 USP5 USP7 UTP11 UTP14A UTP15 UTP18 UTP20 UTP3 UTP4 VARS1 VAX1 VBP1 VCP VDAC1 VDAC2 VDAC3 VEGFC VEPH1 VIM VPS26A VPS29 VPS4A VRK1 VRK2 VSIG2 VWA3B WDCP WDFY2 WDHD1 WDR12 WDR3 WDR36 WDR4 WDR43 WDR5 WDR55 WDR62 WDR75 WDR76 WDR77 WIPF1 WLS WNT16 WNT5A WNT7B WRAP53 WSB2 WWC1 WWTR1 XDH XKR8 XPO1 XRCC1 XRCC2 XRCC3 XRCC5 XRCC6 XTBD1 XYLT1 XYLT2 YBX1 YES1 YKT6 YWHAE YWHAG YWHAQ YWHAZ ZBED5 ZC3H15 ZC3HAV1 ZCCHC2 ZDHHC2 ZDHHC21 ZDHHC23 ZDHHC5 ZEB1 ZFP91 ZGRF1 ZMAT4 ZMPSTE24 ZMYND8 ZNF107 ZNF121 ZNF138 ZNF185 ZNF267 ZNF30 ZNF365 ZNF367 ZNF385D ZNF43 ZNF486 ZNF492 ZNF530 ZNF618 ZNF678 ZNF680 ZNF681 ZNF692 ZNF695 ZNF710 ZNF714 ZNF724 ZNF799 ZNF804A ZNF850 ZNF90 ZNF92 ZNF93 ZPR1 ZUP1 ZW10 ZWILCH ZWINT
Column: 12864_2024_10861_MOESM2_ESM.xlsx-Table_S1-Unnamed_3

Paper: PMC11476831 (part 1 of 2)
